Paper: PMC11871359
Gene lists read by software from the paper's tables and supplementary files (Rummagene). Names were converted to human gene symbols, whatever the organism studied; row order is not kept.

Column: 41467_2025_Article_56719.nxml-Table_1-Genes_with_protein-alteringvariants
Genes (6): CPVL, PELP1, PEPD, IL7R, POU2F3, ACOXL

Column: 41467_2025_56719_MOESM3_ESM.xlsx-Supplementary_Data_8-Unnamed_3
Genes (34): KLRC4, FUT2, ACOXL, FSD1, SLC44A2, STH, IL23R, ERAP2, IL13, COQ10A, CARD14, SPPL2C, YIPF2, MAPT, SH2B3, RORC, ARHGAP27, PRSS53, RIGI, STAP2, PDE4A, KANSL1, IL7R, ZNF646, ERAP1, CPVL, TRAF3IP2, PEPD, POU2F3, TYK2, PELP1, STAT2, HSD3B7, DHX58

Column: 41467_2025_56719_MOESM3_ESM.xlsx-Supplementary_Data_12-Unnamed_1
Genes (61): AP1M2, TRIM65, IRF5, CTSW, KLRC3, HSD3B7, SACK1E, LYRM9, L3MBTL2, HSPA4, BLOC1S2, SUOX, ZNF646, CEBPG, SLC60A2, ELL, GIMAP1, FUT2, CNPY2, LINGO4, ALOX15, POLI, IL4, KAT8, UBE2L3, SNX32, LCE3C, NTN5, TNFSF15, IKBKE, STAT3, CCDC116, MTFR1, PRSS53, ARRB2, POFUT4, RASIP1, PPP1R14B, SGSH, RPS26, MFN2, SSBP4, CNTNAP1, LCE3A, SLC44A2, CCDC88B, MED15, ILF3, SPATA2, RASSF5, VKORC1, KLRC1, MIIP, TMED1, ERAP1, FCHO2, KIAA2013, MAMSTR, POU2F3, STX1B, CWF19L1

Column: 41467_2025_56719_MOESM3_ESM.xlsx-Supplementary_Data_20-Unnamed_10
Genes (15): TRAF3IP2, PELP1, SH2B3, FUT2, IL13, RIGI, PEPD, ACOXL, IL7R, POU2F3, KLRC4, CPVL, CARD14, RORC, IL23R

Column: 41467_2025_56719_MOESM5_ESM.pdf-1-With_protein-altering_variants
Genes (6): POU2F3, KLRC4, PEPD, RORC, FUT2, CARD14
